Paper: PMC11879426
Source: Rummagene, which extracts columns of genes from supplementary tables. Genes are given as human symbols even where the study used another organism, and not in the table's order.

Column: nwae284_supplemental_file.docx-5-Gene
Genes (43): ADCY5, ALX4, CCT8, COL5A1, DKK1, DLL1, EDAR, FRAS1, FUZ, GAL, HES5, HOXC13, KLK12, KLK14, KRT6B, KRT75, KRTAP13-4, KRTAP15-1, KRTAP19-1, KRTAP19-3, KRTAP19-4, KRTAP19-5, KRTAP19-7, KRTAP19-8, KRTAP20-1, KRTAP20-3, KRTAP22-2, KRTAP5-1, KRTAP5-2, KRTAP5-3, KRTAP5-4, KRTAP5-5, KRTAP6-1, KRTAP6-2, KRTAP6-3, MMP14, MSX2, NES, NOTCH1, PRKCH, SLC44A4, SMARCA2, SYNC

Column: nwae284_supplemental_file.docx-9-AATF
Genes (50): ABL1, ACACB, ACADSB, ACE, ACVR2A, ADAM17, ADCY1, ADCY10, ADH1A, ADH1B, ADH1C, ADH4, ADH5, ADH6, ADH7, ADM, ADORA1, ADORA2A, ADRA1B, AEBP2, AGTPBP1, AK9, ALB, ALDH2, ANGPT1, ANGPT2, ANGPTL4, ANK1, ANKH, ANO1, ANP32D, APOB, ARG2, ARHGAP15, ARNT2, ARVCF, ASB8, ATP12A, ATP1A1, ATP1A2, B4GALT1, BAD, BCL3, BCO2, BHLHE41, BMP2, BMPR1B, GRK2, MT-ATP6, MT-ATP8

Column: nwae284_supplemental_file.docx-9-BNIP3
Genes (55): AOPEP, CACNA1G, CACNA2D1, CAMK2B, CAMK2D, CASR, CBS, CCL2, CCS, CDH13, CDH17, CDH19, CDH7, CDK2, CELSR1, CHD7, CHRNB2, CIC, CITED2, CLEC3B, CLN5, CNFN, CNTN1, CNTNAP2, COL10A1, COL6A1, COMT, COPS5, CORO1B, CRYAA, CS, CSF1R, CST3, CUL3, CXCL17, CXCR4, CYBB, CYLC2, CYP17A1, CYP2E1, DAXX, DCC, DCLK1, DDIT4, DISC1, DNAJC8, DNMT3B, DPP4, DPYS, DPYSL3, DST, DUOXA1, LYLDT1, MICU1, POPDC1

Column: nwae284_supplemental_file.docx-9-DUOXA2
Genes (51): ADGRL4, E2F1, ECE1, EDAR, EDN1, EDNRA, EDNRB, EFEMP1, EGFR, EGLN1, EGLN2, EGLN3, EIF4E1B, EIF4E2, ELF2, ENG, EP300, EPAS1, EPO, ERBB4, ERCC6, FABP3, FAIM2, FANCA, FEN1, FGF10, FH, FLT1, FOLR1, FOLR2, FOXM1, FOXO1, FOXS1, FSHR, FXYD6, GAA, GATA3, GATA6, GCH1, GLDC, GLI3, GLUL, GNAT2, GNB1, GNG2, GNPAT, GRIA1, GRIA4, GRID1, PRXL2A, VEGFD

Column: nwae284_supplemental_file.docx-9-GRIK2
Genes (45): BPNT2, GRIN2B, GRM4, GRM5, HBB, HBG2, HCAR2, HDAC4, HDGFL3, HFE, HGF, HHAT, HIF1A, HIF3A, HLA-DQB1, HMBS, HMOX2, HOMER2, HSD17B12, HTR2A, HYOU1, ID2, IGF1, IGFBP1, IGFBP2, IKBKG, IL18BP, IL1A, IL1B, IL6, ING2, ITGA2, ITPR1, ITPR2, KCNMA1, KCNN2, KCTD12, KCTD13, KDM1A, KLHL1, LEPR, LIPE, LONP1, LRRC4C, LTF

Column: nwae284_supplemental_file.docx-9-MAFG
Genes (54): CIAO3, EGLN3, MAGI2, MALT1, MAP2K5, MAP2K6, MITF, MMP2, MMP3, MMUT, MSRB3, MT-ND1, MT-ND2, MTHFR, MTOR, MYC, MYLK2, MYOF, NCOA1, NEK7, NF1, NLK, NOS1, NOS2, NOS3, NOTCH1, NOX4, NPAS3, NRP1, NRP2, NRXN1, NRXN3, OR10X1, OR6Y1, OS9, OTX1, PAFAH1B3, PAPSS2, PARD3, PARVA, PCCA, PCDH15, PDE1C, PDE2A, PDE4D, PDE5A, PDGFB, PDGFC, PDGFRA, PDGFRB, PDZD2, PFKM, PGF, PGR

Column: nwae284_supplemental_file.docx-9-PIK3C2A
Genes (53): PIK3C2G, PIK3CA, PIK3CB, PIK3CG, PIK3R1, PIK3R3, PKLR, PLA2G12A, PLCB1, PLEK, PLXNA4, POLR2A, PPARA, PPARG, PPP3CB, PRDM5, PRDX5, PRIM2, PRKAA1, PRKAA2, PRKG1, PSMC3, PTEN, PTGIS, PTPRB, PYGM, RBMS3, RBX1, RGCC, RICTOR, RNF216, RORA, RPA1, RPS6KA5, RPS6KB2, RUNX1, RUNX3, RYR1, RYR2, SATB1, SDHA, SDHD, SENP1, SEZ6, SF3B1, SFRP1, SFTPD, SIRT7, SLC16A14, SLC1A4, SLC30A9, SLC35F1, SLC52A3

Column: nwae284_supplemental_file.docx-9-SLC8A1
Genes (52): NSD2, SLITRK6, SMARCD3, SNAI3, SNRNP40, SOCS2, SOD1, SOD3, SPINK2, SPP1, SPRTN, SPRY2, SPTA1, SPTLC2, SREBF2, STC2, SUCLG2, SYNDIG1, SYT1, TAOK2, TCF7L2, TEX14, TGFA, TGFB1, TGFBR3, TH, THRB, TMEM219, TMEM247, TNC, TNF, TNNC1, TP53, TRIM67, TSNAX, TWIST1, VAV3, VDAC1, VDR, VEGFA, VEGFB, VEGFC, VHL, WARS2, WDPCP, WWOX, ZCCHC17, ZDHHC3, ZDHHC7, ZEB2, ZNF638, ZRANB3

Column: nwae284_supplemental_file.docx-10-Gene
Genes (64): ABL1, AEBP2, ALB, ANGPT1, ARG2, B4GALT1, CACNA2D1, CASR, CDH7, CLN5, CNTNAP2, DCC, DCLK1, DISC1, DPYSL3, EGLN3, EIF4E2, ERBB4, FOXM1, GCNT3, GNG2, GNPAT, GRID1, HDAC4, HHAT, HMBS, HYOU1, ING2, ITPR1, KCNMA1, LEPR, LONP1, LTF, MAGI2, MITF, NOX4, NRXN3, PCCA, PCDH15, PDE4D, PFKM, PIK3CB, PLCB1, PLEK, POPDC1, PRDM5, PRIM2, PRKAA2, PRKG1, RBMS3, SDHA, SENP1, SLC8A1, SPRY2, SPTLC2, STC2, SYT1, TRIM67, VAV3, VHL, WDPCP, WWOX, ZDHHC3, ZNF638

Column: nwae284_supplemental_file.docx-11-Symbol
Genes (18): ALB, ANK1, DPYS, EDAR, ELF2, FAIM2, HLA-DQB1, HMBS, NLK, NOTCH1, PARVA, PCCA, PIK3CA, SEZ6, SPRY2, TNC, VEGFA, ZDHHC3
